Paper: PMC3906224
Source: Rummagene, which extracts columns of genes from supplementary tables. Genes are given as human symbols even where the study used another organism, and not in the table's order.

Column: pone.0087776.s009.xlsx-upregulated_genes-Table_S1_Differentially_Expressed_Genes_Due_to_Cancer
Caption: q≤0.05 and fold change ≥1.5; 1034 genes were upregulated and 873 genes were down-regulated (**Table S1**)  Differentially expressed genes due to cancer (q<0.05, p<0.05, ≥1.5-fold change). (XLSX)  Click here for additional data file
Genes (959): VEGFD, POLD4, IL13RA1, MPZL2, HERPUD2, SEC23IP, MTOR, MATR3, ERBIN, MSTN, ADRM1, RASD1, PSMD13, FGL2, NUCLEOLIN, MED13L, DDB1, PAIP2B, C1QC, CTSV, ZWINT, SLC22A4, ODC1, SNRNP200, PSMD6, MYLK2, TLE1, MEPCE, IFI30, STING1, DPEP1, LITAF, FCGR2B, RPF1, PSMD12, MLLT11, GYPA, IL33, UBXN4, CATSPER4, FOXK1, ISG20, SNAI3, CLK4, RANBP2, KCNJ2, ZRANB2, LRRC2, FXYD5, SSU72, RNASE4, ING2, STK11IP, BMP2K, CLIP1, IMPACT, ATP6V1A, RASSF4, PSMB4, STAT3, ULK1, NUFIP1, RARRES2, KRI1, ST7L, ZNF346, LRRC41, UCP2, FOXO3, ATP8B1, ALOX5AP, PROB1, LRRC47, ZPR1, NUP42, SDAD1, RGS2, SIM2, CEBPD, IL6ST, PSEN1, GLUL, GPRC5A, TRIM63, ETFBKMT, NSMAF, EAPP, B4GALT1, EED, EIF4G3, FKBP5, BSDC1, SQSTM1, MGP, DUSP26, SAT1, BCL7B, FMNL2, IRS2, CD53, FBXO31, NOL9, PLBD2, NOP14, GSR, RHEB, TGFBR1, SYT12, AP2B1, TAX1BP1, TBL1XR1, KLHL21, CA4, SIRT1, ITGA5, IL6R, STC2, RRP12, XTBD1, PSMD7, CLK1, FIZ1, SEPHS2, TMEM252, WDR74, HIPK1, GOLGA5, RNF125, DNTTIP2, NFE2L2, EPRS1, MAN2A1, CEBPZ, LRRC30, KEAP1, ADH1C, DNAJB2, MOSPD1, LRRC8C, USP1, TUT1, IFITM1, TAF7, NOL3, NRAP, C3, TNFAIP6, IGFN1, MED10, SELPLG, RIF1, TXN, KAT8, CPXM1, TBC1D17, SLC25A38, FAM107A, AP3D1, PHC3, DEPP1, LPIN1, PDPK1, IGFBP3, HAS1, TNS2, POLR1B, CAPG, VPS37A, ANKZF1, LGMN, CEP120, ACOT2, CRBN, PKP4, FYRD1, TIMP1, C6orf62, FBXO4, LRRC58, NPC1, RUNX1, FOSL2, CLPX, ACACB, SLC25A28, CBLB, SLC7A8, FBP2, NAA25, SESN1, ALS2, BMP4, MAFF, ZNF143, BET1L, PWP1, IL4R, RANBP9, RHPN2, PRODH, MMP3, SLC9A1, TTLL11, PIGA, ALDH1A1, AMIGO2, TRAFD1, ACSF2, NBR1, WDR5, IPO13, EPG5, PNPLA8, LHPP, WDR81, ZNF280D, NUDT16, MAP1LC3B, GADD45A, POR, LCN2, PSMA5, SURF2, HP, ZFP36, FHL5, ARNT, MS4A6A, SMNDC1, CSF2RB, ARID5A, CTSD, SLC39A14, SPAG5, ZDHHC23, SIDT2, SV2B, HSPB7, SUPT6H, KTN1, MT1E, MYOG, CP, KCNF1, CCT2, C5orf15, DNAJC1, PLAA, MRGPRG, LEMD2, RBL2, EGLN3, MTMR14, DENND6B, PRR14, SAA1, KLF15, XAB2, SAP30, IVNS1ABP, SEC24A, RBM20, PSMC6, AVIL, TRAF3IP2, LRG1, DDX10, HLX, MUSK, PROCR, IGF1R, TMEM140, TXNL1, PTPN1, CDKN1A, NUB1, LAS1L, RNASEL, SERPINE1, ZBTB11, FBXW11, PSMA2, KIAA0513, NPLOC4, PIAS4, GFPT2, PA2G4, CCDC86, MYO18B, ODR4, AKAP8L, USP28, PDK4, SMARCAD1, GYG1, SNRNP48, VWA5A, MYO5A, IL1R1, INSR, WDR43, EPS8, IP6K3, DDX27, GDA, PSMA1, EDA2R, ARHGAP26, NR1H2, SF3B1, PPIL4, SERPING1, GPR157, PLIN3, SAMD4A, MUSTN1, FBXO32, DDIT4, UTP14A, FAM13C, EIF4A2, CSF3R, CCDC59, RHOU, VARS1, CYB561, HSF2, PLEKHM1, NFKBIB, PHRF1, MOCOS, PIK3C3, CTDP1, ZNF189, HEATR1, GPATCH1, NSMCE1, FAH, RETNLB, SCGB3A1, PRPF39, TMCO6, SMAD5, TSR1, KCNE4, ATRIP, TNKS, NFIL3, DDX20, ATP13A5, MTERF3, FAM219A, CPNE8, ACKR1, LUC7L, GPX3, CSTF1, C10orf88, TBC1D15, MAP3K6, MKNK2, ASCC1, PER1, SERTAD2, KLF9, JMJD1C, TACC2, ZNF496, SELENBP1, PTP4A3, PARP4, GEMIN5, CNPPD1, SNAI1, ABCF3, DOC2B, DHX40, PNPLA2, FOXO1, PSMC4, CBX7, ACADL, USP14, METTL6, SWT1, PTPN2, OAT, SNW1, EIF3G, IER3, TGFBR3, ZCCHC24, TLR4, ABCC8, PRPF6, FOXP1, LOX, TBC1D4, MIER1, HERC4, TENT5C, NPM1, FBLN1, JUNB, TOLLIP, ENTPD1, NSFL1C, CD14, SCYL3, MS4A8, MLLT10, SRFBP1, PSMC2, MMP19, BNIP3L, EXOSC1, TBK1, PHF3, EIF3E, SLC10A6, ZNF771, GALNT15, ZXDC, PIK3IP1, ZSCAN26, HGS, SELP, BACH1, ZSWIM8, FBXO6, SERPINA3, MTR, SMG1, NEDD4L, IFRD1, RBM7, RGCC, UTP11, GGTA1, TRMT1, MINDY1, GCK, ASXL1, PIR, SYN2, RASL11B, SUGP1, UGCG, RNPC3, TMEM176A, CLCC1, ALPK2, TGFBR2, TSACC, SLC7A6, IL1B, FTSJ3, IDUA, NOL8, TEX264, PPP1R15A, TJAP1, ITGB2, NEK7, ATOH8, RNF114, UBQLN2, EID3, HMOX1, TMEM50A, KLHL30, STIMATE, LIN52, MAP3K8, GABARAPL1, CFAP141, RIT1, PGLYRP1, PLVAP, CNKSR1, QSOX1, DCTN4, ARRDC2, GFER, PTPRU, CUL1, ADPGK, DHX15, VLDLR, PHLDA3, CTHRC1, ADPRS, INO80, SLC1A1, CASP4, SULT1A1, ELK4, ZFYVE1, RAB3GAP1, MAP3K14, CAST, PLAC8, SBNO2, POLR1A, TRMT61A, LYVE1, DDX51, DNAJB9, UBE4B, TOGARAM2, FMO2, CYYR1, GNL2, FNDC3B, PLIN4, AP1M1, TOM1L1, ANKRD33B, ATP6V0D1, IL1R2, TMEM37, WDR75, LMOD2, SLC12A2, GTPBP4, TBC1D25, TYROBP, TMBIM1, EIF3A, CXCL14, SLA, VPS54, CREBRF, NSMCE4A, PHAX, USP42, KLHL24, DDX18, OSBPL11, SAFB2, ZNF593, CMTR1, CD36, ARRDC3, UTP4, IGFBP4, TCTA, ITPKC, SLC43A1, TMEM209, PSMB1, SLC3A2, ATF6, LBP, OTUD5, TMEM100, RAB30, MYC, SLC43A2, SNCA, HTRA3, AACS, FLVCR1, OSMR, PSMC3, ZFAND5, ACSS1, IL17RA, SUPT4H1, RPP38, PLIN5, NMT1, RHOJ, SLC7A2, ADAMTS4, KLHL22, CXorf38, GZF1, EZH1, ZNF598, CNNM3, PHAF1, CFH, IARS1, ZMYM5, SLCO2A1, XPA, ARAF, GCLM, AFG2B, AATF, WDR77, ACER2, TRIM39, USP36, ZNF445, MLYCD, SIAH1, ABHD4, CD63, ART5, CIRBP, ADPRM, RRS1, SDC4, GARRE1, PI4K2A, HSD11B1, ATP6V1H, ANXA4, QTMAN, C1QA, TMEM38B, BCLAF1, OTULIN, ANAPC16, CXCL13, MYD88, METTL1, CNKSR3, SOCS3, PES1, ENC1, RIC8A, MMS19, USP30, GAA, SIGLEC8, ADHFE1, LARP4, NOLC1, IFITM2, NOX4, BNIP3, ELAC2, EIF3J, SLC43A3, UBC, AKIRIN2, NAP1L1, DNAJB6, PPIG, IPO4, SLC20A1, CORO6, FAM3A, AKT1, RBM17, NOP56, LVRN, ZBTB16, OARD1, UGP2, DQX1, MTA2, CHD7, GPNMB, HACD3, UHRF2, FLCN, IMPDH2, FLNC, PHYHD1, KLF6, SYNE1, TNFRSF1A, CD163, FPR2, SCN3B, PLEKHM2, ASB11, TINAGL1, RSBN1, CTPS2, TMEM179B, PM20D2, SBDS, PSMD2, PPBP, MYBBP1A, KAT5, NAPB, ADCY2, MCL1, MPHOSPH10, SGMS1, SLFN12L, USP3, WHAMM, ALG1, SNED1, ERFE, SLC15A4, ZFAND2A, NPAS2, DCAF10, TXNDC9, PSMA7, LRRC8A, FDFT1, BTG2, FLOT1, VEZT, TAF1D, GADD45B, NOS1, PIP4P1, TGIF1, ANXA7, NET1, EIF2B5, CEBPB, RNF216, SLC25A33, TSPYL2, RAD23B, PITX3, PLEKHJ1, CSRNP1, GNL3, CYP27A1, SCN7A, ITIH4, ZNF524, NSUN2, GTF3C4, AMPD3, ASPSCR1, LAMP2, FIP1L1, TFDP2, LCMT2, SETDB2, SLC7A6OS, TP53INP1, XBP1, GABARAP, WIPI2, AGT, RIC1, KLHL2, CCPG1, NOP58, ACVR1B, CYP7B1, CHRNA2, LDLRAD3, F13A1, S100A9, SAP30BP, SLC6A12, ITGAM, OGA, STEAP4, ART3, DYM, FBXO30, ATOSA, TENT2, TRNT1, PPWD1, PSMB3, PXN, RORA, THBS1, UBQLN1, SAMHD1, HIF3A, SORBS3, UBE4A, DDX21, PIK3R1, ALAS2, TANGO2, RNMT, ACOX1, PSMD3, RORC, DDX24, WBP1L, SP4, ENOX2, CIMAP1D, MT1H, APPL2, EDNRB, RIOK1, LPIN2, CALCOCO1, MIA2, ZNF18, PNPLA7, CYP1B1, PLOD2, CD300LF, SPSB1, CCT4, MGA, RHBDF2, CHI3L1, PSMD1, GMEB1, ANGPTL7, KRCC1, CADM3, EMB, SOX4, GGNBP2, SEMA3F, KCTD20, CAB39, PEG3, ECE1, KDSR, BCL3, GAREM1, ZNF655, UBFD1, RB1CC1, NR2C1, THUMPD3, PNP, KLHL38, C5AR1, DDI2, BCL2L1, TSC22D3, UGGT1, PANK3, PTP4A1, CLEC10A, PSMC1, ADARB1, BTG1, SMCR8, RESF1, MFAP1, MMP14, ASB5, GCN1, TRIM72, SORBS1, DIMT1, DNM3, HBP1, RETREG1, UTP15, GUCD1, PUM3, TWF2, ZBTB10, MRPL41, STT3B, EIF4EBP1, SEMA6B, SPCS3, ZSCAN21, RNF31, CRY2, CATSPER2, HECTD1, SLC35F5, PSMD4, CXCR2, HNRNPU, PSMD8, GRAMD2B, SSH2, C1S, ZRSR2, EEIG2, EDEM1, TMEM87B, GDAP2, MECP2, SPEN, ARL8A, PTTG1IP, PIM3, EIF2B1, RANBP10, PDE7A, CLEC4D, EIF1AY, PSMB2, LMBR1L, SRXN1, MUC1, ZRANB1, FUBP1, SF1, MS4A4A, ZC3H6, OSGIN1, FETUB, FCHO2, CBLL1, MALT1, RLIM, POLR3E, BRIX1, RSL1D1, CCNI, PTCD1, FILIP1, ELL, ATF4, NMD3, SLC25A34, DAXX, KLF10, XDH, TCP11L2, TRIB1, VCAN, S100A8, MEDAG, MC5R, MAFK, NT5DC1, CCNG2, RELA, YPEL3, NIFK, SIK1, PLD1, SYNJ2, PHIP, CTH, SNX5, MTMR1, PROS1, MMP8, GSK3B, RC3H1, JMY, AEBP1, APOD, MED15, RERE, CRTC2, C1QB, CCNL1, RASA3, ERRFI1, NXPE3, CENPQ, PSMD11, MYH14, ERN1, ACTR8, RABGGTB, IRAK3, FIBIN, SRM, DDX56, ADGRG1, TMEM176B, CCDC174

Column: pone.0087776.s009.xlsx-downregulated_genes-Table_S1_Differentially_Expressed_Genes_Due_to_Cancer
Genes (831): NEURL1, OSBPL6, MDH1, TNFAIP2, ALG2, KCNB1, ITGB6, HSPB3, SOBP, TM7SF2, G0S2, MIGA2, RAB40B, ZMIZ2, COL5A3, TOB1, KCNN3, ABI3BP, COL15A1, STEAP3, AR, RRAGD, NDUFB7, PDZD7, ALDH1L2, PIP4P2, DMPK, POPDC2, MICU3, FSD2, PPIC, TRIM35, TLCD3B, LGALS1, NDUFB10, XPR1, FADS2, KMT5A, PCYOX1, MPZ, ANLN, UNC5B, PCBD1, AOC3, NDUFS1, TPI1, MRPL46, POSTN, TRIM32, AIMP2, PLEKHH3, VAMP1, SLC38A3, SEMA3C, CD109, WFDC1, BTBD6, MYORG, BCL6B, CKMT2, KCNJ12, ALG3, ANXA5, POLE4, DUSP10, CYP2U1, DIPK1A, CSTPP1, GDAP1, PPP1R14C, XRCC5, DUSP29, ATP5MC1, HSPB2, MXRA8, CLYBL, GPAM, SACS, GASK1B, PCP4L1, IGFBP5, ZNF467, P3H2, KCNAB1, GIPC3, PPP2R3A, XAF1, NDUFC2, NEXN, TMEM117, HOMER2, ANK2, JPH2, TCIM, PPP2R5A, GPC1, TET1, TPPP3, GGCX, CITED4, KYAT1, UNC5A, PRSS23, OLFML1, PKDCC, DNMT3A, ARSB, GRB14, FASN, PDSS2, TMEM143, CMSS1, PAMR1, ALKBH4, FLRT2, ZNRF1, SLC25A15, MYADM, FN3K, SORL1, CCDC3, RNF11, MFAP3L, CC2D2A, HCCS, HJV, SLC24A3, ANTXR1, ADD3, LRP2BP, DUSP22, GAL3ST2, APLP2, COA5, CAMK1, C3orf18, PTX3, PPM1J, WDR76, LYNX1, RCBTB2, NAAA, MAT2A, RHOT2, SLCO5A1, PLEKHA2, MMAB, CLCN1, PPIF, ATP2B3, COL6A6, ZNF710, WNT5A, CDH13, SMOX, ENTPD4, C1QTNF12, TRIM13, CYC1, STYX, SLC2A12, TMTC1, NCK2, KY, CDON, SIX2, PAPLN, ESRRA, TMX2, DKK3, SLC18B1, COL3A1, ENO1, CLEC11A, SMCO1, GRTP1, BARX2, NETO2, COL11A1, TNK2, OTUB2, ASB18, HOXC8, KCNA7, SEMA6C, MEF2C, BHLHE41, PDSS1, IGFBP6, STXBP4, GDF10, CILP2, LSMEM1, TSPAN2, CACNG6, ATG4C, FSD1L, PLEKHB2, FAHD1, EPDR1, MYADML2, STAC3, PCOLCE2, MYOZ3, B3GALT2, BEST3, ITGBL1, GDF11, FAM78B, SCN4B, CD74, CRYBB1, DFFA, FILIP1L, PCBP4, DOCK4, ASPA, PPM1L, STON2, MAGIX, SLC4A4, C1QL3, ISLR, PENK, TRAK1, SLC45A4, PLTP, HOXC4, ITIH5, SEMA3A, DHRS7C, EHD2, MVB12B, FAM53B, CDC42EP2, LRRC39, PSD3, TSPAN3, RET, PTGR2, GPR155, POLK, NMRK2, DDIT4L, NES, HDHD2, DNAJC12, ISOC1, PNKD, DDAH1, CSPG4, SNCG, KCTD15, MSANTD3, SPON2, TFRC, LTBP4, ANGPT1, MYOC, AGO1, D2HGDH, CCDC88C, COL6A1, SGCD, EFHD1, CHST1, PDE7B, PIK3CD, FBXO3, SIAE, ZNF799, SEMA4D, AGBL1, INPP5J, TNC, HPN, XPNPEP2, AURKA, PTPA, TMEM242, ACOT7, FEZ2, SFRP2, S1PR3, COMP, PGAM2, SLC5A3, THY1, APOL6, COL12A1, PPT1, PLXNA1, DCHS1, MTUS1, BLOC1S5, PSME1, MAP7D1, IBTK, NTMT2, TPMT, TMEM106C, ARHGEF10L, SATB1, CCND1, CELSR2, SLC25A19, MYL11, SLC44A1, ANTXR2, NDUFS8, DUSP14, PLXND1, TMCC2, ZNF280B, PLAAT3, PEX11A, BPGM, NDN, FAM78A, FBXL17, SOD2, PLD5, HRC, MANBA, MEST, CAMK2A, DESI2, TBC1D8B, SYNM, ETS1, FAM131A, ANKRD40, ADK, NR3C2, ERMP1, HOMER1, MYL1, ALAS1, RXRG, DOK7, TSPAN13, RGMA, BLTP2, TTYH2, FAT4, PTDSS1, SIRT3, RAB3A, VASH1, ANTKMT, SREBF1, LOXL2, TOMM40L, EGFLAM, TIAM1, COL2A1, OGN, ATP1B2, FITM1, COL6A3, FRAS1, CCDC134, KCNG4, FGF11, RELT, CACNA2D1, CA8, RHOBTB2, PRKAR2B, SYPL2, EPHX1, MTERF2, ARHGEF6, MREG, WFS1, ALPL, COL5A1, SKA2, DUSP23, CERCAM, COL1A1, SCD, TMEM126A, HHATL, TRMT2B, SMPD1, ZNF454, FBXL16, HLA-DRA, IL12A, KLHL23, NTNG2, PRRX1, FKBP9, KDM2B, LDLRAD4, HSPG2, CKB, PPM1K, RAP1GAP2, TMEM185A, C14orf180, MAOB, DPT, APOBEC2, PGM1, HPS5, ACVR1, RNF217, SCN4A, METTL21C, NMRAL1, POLH, SMTNL2, CMBL, SYNPO2, FZD9, ATP5MJ, DYNLL2, NDUFB9, PDE4A, C17orf58, DEF8, MPP3, FKTN, ZNF845, LRRFIP1, SSX2IP, CDH4, SSBP2, LBX1, C1orf216, PHKG1, CD248, RTKN2, EPHB1, CNTFR, OXNAD1, KLHDC10, ANGPTL2, CHAD, ADPRHL1, NREP, CPTP, NDUFA11, CD34, CCND2, GSTT1, GATAD1, NDUFB2, COQ7, ECRG4, SH3KBP1, PAK1, PGAP4, ATP5MC3, PCOLCE, STIM2, WDR35, QDPR, COL1A2, DPP4, ANK1, RAB28, KIF3C, PTHLH, ARHGAP12, OLFML2A, COL6A2, NDUFB8, AK1, MAMSTR, KCNC3, ARHGAP20, NDUFB6, SLC6A6, AKAP6, ANO8, EML1, PTPRS, BCL6, SERPINF1, BPNT1, SLC25A35, MRPL45, KANK2, ZNF687, ZBTB18, EVC, MFAP4, LRP11, TIRAP, ACHE, PLXNA4, RHBDL1, PPTC7, PIK3C2B, NDUFAF7, DLL1, FZR1, SMAD3, P2RY2, ST8SIA5, PKIA, HDDC2, GPR180, GHR, MRTFA, RASGRP3, DUT, PLAAT1, ADGRL1, HDHD3, CAVIN2, SOX7, RIDA, TGFB2, AHDC1, ANKMY2, ENPEP, JMJD8, SBK1, SMARCD3, NT5C1A, SSC5D, RAVER2, FUNDC1, RASSF3, RFLNB, NDUFC1, INPPL1, PERM1, METRN, MRPL19, RANGRF, PITPNM2, CAND2, DNM1L, WLS, CYBRD1, GATM, UCK1, CRYZ, UQCRC1, GANC, EXTL3, SLC25A10, P4HA1, TMEM94, NDUFAF1, CARNS1, TNMD, PRKG1, TAFA3, RCN3, MSI2, IDH3A, HACD1, PTP4A2, GPD2, OLFML3, C3orf70, ABHD11, CCNJ, CACNA1G, HLF, CPQ, DEXI, GLRX5, RAMP1, MAN2A2, SH3PXD2A, ASPH, SLC11A2, PON3, DHRS1, MMP15, EGLN1, MYBPH, SERPINH1, TMEM218, KERA, FAAP100, SDHB, LMOD3, SERTAD4, DCUN1D2, CERS1, KCNC1, GPC4, PPAT, SMYD1, NARF, OXCT1, PDXP, FAM114A1, MYO10, HABP4, COA7, PSPH, GUCY1A2, CNIH1, PHKA1, TM6SF1, PALLD, COX7A1, ATG10, SLC37A4, SRL, DAGLA, GID4, FNDC1, CIB2, TMEM45A, MSRB3, TTLL1, SZRD1, TBC1D7, SLC16A3, REEP1, KIAA1958, BACE1, BCS1L, PTGR3, SPARC, LRTM1, MACIR, CYB5R1, CACNB1, PADI2, RARB, ACTC1, SYNGR1, MAF, RHOBTB1, GRIA3, SEMA3B, TSC22D4, DLAT, MEOX1, NAV2, SH3BGR, TACO1, GAMT, NFIB, ENTREP3, AFG1L, MLXIPL, SEC14L5, AKTIP, BACE2, MRPL18, HRAS, MAP2K6, CCNG1, TPK1, GREM2, FKBP14, CA9, ARHGEF9, SYNPO2L, GTF3C6, GLT8D2, AQP7, PLXDC1, CLASP1, ZNF423, CRHR2, TBX15, EXD2, HK2, OSTN, KMT5C, SMTN, SCRN1, NDUFA8, RBP4, FUT8, SERINC2, MATN2, SPATS2, EPM2A, DNAJB5, FRZB, PON2, TMEM64, PPARGC1B, CPE, MYOD1, KDELR3, TMEM45B, LINGO3, NKAIN1, PODXL2, ITPKB, SLC9A2, ITM2A, C1orf74, SCN1B, TMEM109, MIF4GD, SLC46A1, TMEM25, KDR, PLPP7, AMIGO3, P2RY1, CACNA2D4, COL5A2, MPC2, TST, RTKN, SHISA4, PRND, TSPAN12, ERGIC1, NTF4, PLIN1, USP2, KLHL29, ATXN1, SSPN, PON1, NCS1, ARL5B, MARCKS, PDS5B, HOXD10, CPXM2, MGLL, RNF122, ATP5ME, FNDC5, SLC25A11, SESN3, ORAI1, CDK19, GNAI1, OCIAD2, OLA1, SLC41A3, DYRK1B, MYL3, NFYB, MAP3K7CL, UFSP1, CUEDC1, CBY1, SH3GLB2, GPC3, FAM20C, EXTL2, ZNF24, MAFA, TRIB2, NQO2, KCNN2, KLF12, ITGB1BP2, AAMDC, ATP1B1, DHCR7, PDP1, FMOD, TSHR, CHRNE, MKKS, SEL1L3, ZYG11B, PHB1, SORBS2, TRIM7, OLFML2B, SUSD2, PITPNC1, CXXC5, PMS2, MDGA1, ITGA4, ENPP2, IFNGR2, SDHD, HLA-DQB1, DYRK2, B3GALNT2, JARID2, PWWP3B, CAV3, DBP, CACNA1S, TP53INP2, APLNR, PRKAG3, KAZALD1, PLCD4, GPD1, CRIP3, LURAP1L, MPND, DHRS11, SPARCL1, FBXW7, SLC25A25, XYLT1, PRXL2B, GPRC5C, ARHGAP18, TTL, MAST4, MRPL12, AQP4, AKR1B1, RNF5, PALM2AKAP2, ABCD2, ENHO, QRSL1, FBN1, WIF1, EIF4E, RTN4IP1, CASQ1, TCEA3, CNTNAP2, LRRC38, KBTBD3, PITPNA, TPGS2, ESR1, TMC7, CREB3L1

Column: pone.0087776.s009.xlsx-upregulated_2-fold_or-Gene_symbol; pone.0087776.s009.xlsx-upregulated_2-fold_or-Gene_symbol_1
Genes (367): IL17RA, UTP14A, PSMD8, UBXN4, PPP1R15A, CPNE8, NFIL3, SLC10A6, PTCD1, MEDAG, TMEM176B, PDK4, SNED1, GCLM, IL4R, CRY2, TMEM100, TCP11L2, ACER2, PSMD11, NOL8, NPC1, PPBP, MAFF, IMPACT, LITAF, SLC43A1, CDKN1A, MECP2, NOL3, PLVAP, AGT, CLK4, FAM219A, LRRC30, NOP58, RORC, TWF2, SPSB1, MGP, CBLB, VPS37A, APPL2, ALAS2, ZWINT, TBC1D4, SLC20A1, ASB11, DEPP1, AKT1, MPZL2, MRGPRG, NOX4, GARRE1, CLIP1, LPIN1, SLC7A2, MKNK2, IRS2, FBXO30, CSTF1, UGP2, CTPS2, PLAC8, SLC7A6, TUT1, TACC2, SETDB2, CEBPB, FLVCR1, MMP8, FTSJ3, STING1, FAM13C, RUNX1, UBC, SLC9A1, PSMA7, ACOT2, CNKSR1, MYC, LBP, IFI30, ZSCAN21, CD163, GCK, GGNBP2, ADRM1, RIT1, TMEM140, ULK1, LRG1, EIF4EBP1, RANBP9, PNPLA7, IGFBP3, TMEM87B, ACKR1, RGCC, ARL8A, PTP4A1, MAP3K8, LYVE1, PHAF1, TMEM252, CEBPD, FBXO31, ZNF346, SYT12, LMOD2, NUFIP1, PLEKHM2, SCN7A, SCYL3, SLC35F5, CNPPD1, BTG2, NAA25, AMPD3, CCDC174, ITGAM, ADCY2, XPA, KCTD20, NFE2L2, SORBS3, GPR157, SRXN1, RASA3, THBS1, FOXO3, MT1H, CXCL13, SLC12A2, NUB1, S100A8, TANGO2, GAREM1, PNPLA2, RPF1, PSMD4, EZH1, LRRC2, OGA, CHI3L1, IFITM1, TRMT1, CSF3R, IL6R, ANKRD33B, FCGR2B, MS4A6A, C3, HGS, JMJD1C, BNIP3, PSMC2, STC2, FOXK1, XDH, KIAA0513, JUNB, SLC43A2, ANXA4, SDC4, BCL3, TXNL1, GRAMD2B, SRFBP1, GTPBP4, EDEM1, GNL3, IP6K3, NXPE3, RETNLB, NPM1, ATOH8, UCP2, RHOU, FDFT1, TRAF3IP2, ZBTB16, TGIF1, TNFAIP6, PIR, MAP3K6, MS4A8, CXCL14, TAF1D, MAP1LC3B, HSPB7, PIK3IP1, MAFK, CXCR2, GLUL, ATOSA, SLC43A3, PKP4, CTH, SNAI3, IL13RA1, DNTTIP2, LOX, GDA, TIMP1, FIBIN, KLF15, OSMR, RORA, LDLRAD3, TMEM37, ARHGAP26, SAT1, DDX56, GPX3, DDX21, GFPT2, ACVR1B, SERTAD2, DOC2B, MUSTN1, ARRDC3, ABCC8, SMG1, ZNF280D, ANAPC16, CYP1B1, SDAD1, KCNF1, IMPDH2, LCN2, RGS2, GADD45A, RBM20, LRRC58, GALNT15, FETUB, MMP3, ALS2, USP3, HMOX1, ZFYVE1, FOXO1, ATP6V1H, SIDT2, TRIM63, FLCN, ELK4, SLC3A2, STK11IP, SEC24A, TMEM176A, KLF10, GADD45B, PLIN4, TBC1D15, DNAJB6, CYP7B1, PEG3, TFDP2, FGL2, OSGIN1, TSR1, TLR4, SLC15A4, EGLN3, S100A9, SSH2, SBDS, ERN1, BACH1, RETREG1, SOCS3, KDSR, EIF3A, PDE7A, APOD, WDR43, UTP11, SAMD4A, CATSPER4, GUCD1, ABHD4, CFH, NOP14, FILIP1, ZCCHC24, ACSS1, UBE4A, ZPR1, SLC7A8, FBXO32, CTSV, HECTD1, PRODH, DDIT4, NAPB, TP53INP1, SERPINE1, HP, PSMD3, CTDP1, ZDHHC23, CREBRF, MUSK, DAXX, SLA, EMB, MMP19, BSDC1, STAT3, SLC6A12, TBC1D17, ARNT, EID3, RRS1, TLE1, KLHL2, ARRDC2, IL1R2, GAA, DDI2, SESN1, FKBP5, GABARAPL1, RASSF4, ALOX5AP, KLHL38, IFRD1, MAP3K14, LVRN, CLEC10A, MOCOS, TCTA, FAH, FMO2, CYYR1, ZBTB10, SERPINA3, SYNE1, SLC39A14, B4GALT1, MPHOSPH10, SIK1, WHAMM, HIF3A, MC5R, NPLOC4, SBNO2, GPNMB, MS4A4A, PIK3R1, TMBIM1, SELP, IER3, CSF2RB, EDA2R, FPR2, ADPRM, CASP4, ERBIN, VEGFD, MT1E, DNAJB9, EIF3J, SLC25A33, PLAA
